Paper: PMC12380199
Source: Rummagene, which extracts columns of genes from supplementary tables. Genes are given as human symbols even where the study used another organism, and not in the table's order.

Column: v1.xml-Table_2-Variable
Genes (12): ATM BRCA2 STK11 PRSS1 PALB2 MLH1 MSH2 BRCA1 EPCAM PMS2 MSH6 CDKN2A
